Paper: PMC4580625 (part 12 of 22)
Source: Rummagene, which extracts columns of genes from supplementary tables. Genes are given as human symbols even where the study used another organism, and not in the table's order.

Column: pone.0138726.s006.xlsx-Immune_molecular_modules-LY9_mod
Genes (98): VEGFB ADARB1 ZDHHC23 CR2 AEBP1 TCF3 BEND5 ST6GAL1 SMC6 AGBL2 PYCR3 GPR18 SNX25 PMEPA1 SAV1 SGSM3 HIP1R FADS3 IQCB1 PIK3C2B TNFRSF13C MGAT5 PAWR PNPLA7 TOP6BL NFX1 AIDA EIF2AK3 STRBP ZNF343 SLC35F2 TMEM243 FBXO10 DIRAS1 CCND1 TMEM156 HLA-DOA BLNK CNKSR2 TPD52 CCDC191 GNB5 BCAS4 DTX1 IFNLR1 ZNF775 CYP2U1 ZNF439 TAF4B FCRL2 MMP11 RABEP1 NIBAN3 BIRC3 CFAP418 E2F5 ZBED5 MAP3K9 LARGE2 RAB30 C12orf42 DDR1 DCAF4 ZBTB24 QSOX2 NOC3L TAF1A AGPAT5 EBF1 GGA2 BACH2 SEL1L3 NEK8 TRAF5 FCMR ZCCHC7 CD79A CD22 LY9 LRRC56 PWP1 NUP88 ZNF711 BICD1 QRSL1 PTPRK HELQ CD19 SPPL2B BCL7A DIPK1A TMEM134 CXCR5 ZNF395 DENND5B KLHL14 CDCA7L USP45

Column: pone.0138726.s006.xlsx-Immune_molecular_modules-MME_mod
Genes (99): TMEM43 NEDD9 LRRC4 TECPR2 ZFYVE16 EGLN1 TNFRSF10C LRP10 TMEM71 DAPK2 TMEM154 CTBS TRPM6 DENND3 NDE1 IGF2R RB1CC1 MAP3K2 AHCTF1 FBXL13 SPAG9 HECW2 UIMC1 KIAA0232 NUP98 DOCK5 ARAP3 FOXO4 DHX34 BOD1L1 CD46 ZDHHC18 ADGRE3 CXCR2 NEK7 ST6GALNAC2 MARK2 PBX2 SRPK2 STX3 NCOA4 VMP1 C3orf62 RAD21 C5AR2 NOTCH1 APAF1 TMCC3 CFLAR OSGIN2 CDK19 XKR8 CEP63 CANT1 CYP4F3 MME MEGF9 OSBPL2 PREX1 RSBN1L ACOX1 INKA2 USP32 SOD2 HAL UBR2 STAG2 CASC3 DYNC1LI1 ZNF746 HSDL2 NHSL2 USP4 REPS2 MSL1 RAF1 UBN1 PIK3CD CCDC125 DENND5A SLC6A6 FRY LBR PANX2 ACTN1 SLC45A4 WIPF2 RASSF3 TOPORS STAT3 CAMK2G ZBTB34 MAP2K4 PHF20L1 PPP4R1 BEND7 ANKRD13A SEC14L1 NPEPPS

Column: pone.0138726.s006.xlsx-Immune_molecular_modules-MRC2_mod
Genes (96): PCED1B LMTK3 PRDX2 HSD17B8 DPM2 CD3E STXBP1 OXNAD1 BEX3 HID1 LTBP3 HABP4 NLGN2 IFT38 LDLRAP1 PLCG1 PDGFB SLC22A17 SPEG EPHX2 LDHB BICDL1 PLA2G12A RASGRF2 TJP3 FAM171A1 MKS1 GRAP2 C9orf78 CAMK4 GP5 PCSK1N LCK PLEKHG4 GSPT1 PLPP6 CD6 YJEFN3 DGKA NBL1 LEF1 TCF7 SLC22A23 EEIG1 ZNF662 APBB1 NPAS2 PLEKHB1 NDRG2 TMEM204 CD5 NAP1L4 IL7R RHPN1 CCR7 CD3D WDR89 RNF157 MAN1C1 LRFN3 ANKH TESPA1 NELL2 CDC37L1 ATG9B GIPC3 NOG EPHA1 SIRPG LRRN3 TRIM46 ARHGEF4 PRKAR1B TRABD2A TLE2 ENO2 CACNA1H PPP1R3F USP20 MACROH2A2 PSD FLT3LG RTL10 TNFRSF25 SLC35H1 UBASH3A MORC2 GOLGA7B SPOCK2 SNPH AMIGO1 CD27 ATP6V0E2 GAL3ST4 MRC2 CDR2

Column: pone.0138726.s006.xlsx-Immune_molecular_modules-MS4A1_mod
Genes (95): HLA-DOB KHDRBS2 CD79A TCF3 DERL3 ZNF711 FBXO10 RABEP2 QSOX2 EBF1 ZCCHC7 TOP6BL SYNPO PAX5 FCRLA ADAM28 E2F5 RALGPS2 SLC9A7 MS4A1 CD72 BCL11A DPF3 BANK1 CDCA7L PNOC CIITA CCDC106 DENND5B TPD52 OSBPL10 TCF4 P2RX5 CR2 CELSR1 LAMA5 QRSL1 C12orf42 DYNC2I2 BEND4 FFAR1 SEL1L3 TNFRSF13C SWAP70 MOB3B FCER2 RASGRP3 ZDHHC23 ABCB4 FCRL1 GGA2 AFF3 ZNF860 STAP1 TEAD2 CD40 IFT57 KLF8 CCDC50 LAMC1 STRBP CD22 SNX22 BLNK CD19 SCN4A GEN1 LARGE2 BLK DDR1 POU2AF1 KLHL14 DYRK4 PLEKHG1 CCDC191 KCNH8 COBLL1 BEND5 SMC6 PTPRK NEK8 PLPP5 NIBAN3 CNR2 PAWR FADS3 USP6NL FCRL2 HLA-DOA BCL7A RABEP1 KCNIP2 CLEC17A GNG7 HIP1R

Column: pone.0138726.s006.xlsx-Immune_molecular_modules-MSR1_mod
Genes (100): MRAS EPS8 SERPINB8 MSR1 NHSL1 TCN2 MYO7A DPYSL2 LOXL3 FPR3 CD68 CREG1 ANXA2 TMEM144 SLC39A11 LACC1 TGM2 CYFIP1 CTSB STARD8 FCN1 FUCA2 CNTLN MPEG1 GASK1B MMP14 ITSN1 LILRB1 STAB1 COL8A2 NLN ASGR2 ADAP2 SLC43A3 RTL5 NEURL1 CPNE8 SRC CES1 ADA2 TMEM150B ARSD TRPV4 SCARB2 SHTN1 MYOF RAB39A ARHGAP31 CYBB MTHFD2 KCTD12 SLITRK4 DIAPH2 FZD5 FZD1 NIBAN2 SDC3 MS4A14 RPS6KC1 NCEH1 PLA2G4A EPB41L3 CD86 LRP1 HMOX1 SLC7A7 MARCO NAGA FBP1 CCDC88A CD36 PLBD2 RIN1 ARL8B PLXNB2 TPMT VCAN NHSL3 ATF5 C2 RNH1 ADPRH TTYH3 CLCN5 MS4A6A CD300C KYNU STAC3 SLC37A2 TPP1 BLVRA EPHB2 CD300E LILRB4 CSF1R PLAGL2 HNMT AGPAT3 MS4A7 TMX1

Column: pone.0138726.s006.xlsx-Immune_molecular_modules-MUC1_mod
Genes (95): BAG3 LMTK3 AQP3 HSF4 TCEA3 EPHA1 TMEM116 PPP1R3F PLCL1 ANK3 GOLGA7B TRABD2A MDFIC MAN1C1 CDC14A ITK GSTK1 DGKA HPCAL4 PRKCA THEM4 BCL11B FAAH2 FBXL16 EDA TSPAN18 TRIM46 CORO2A HID1 FBXL8 ACSL6 UBASH3A RHPN1 ATP8B2 CD5 LRRC8C MAST4 TNFRSF25 ADCY3 CCR4 ST8SIA1 RNF157 MAL MB21D2 IL6ST ICOS TRADD CAMK4 GLB1L3 LINS1 SERINC5 FOXP3 FAM241B NPDC1 CDC50B PBX4 LRIG1 CD28 GP5 CEP170B ITGA6 HAPLN3 MCOLN3 TCAF2 CTLA4 CD6 CACNA1I HKDC1 RCAN3 GREM2 SUSD4 TRAT1 INPP4B ACE IL7R SLC26A11 ACVR1 DPP4 PGAP1 TECPR1 TESPA1 SIRPG LEF1 FAM184A PSD TCF7 IGSF9B TJP3 IFT38 VSIG1 MUC1 TTC39C RASGRF2 FLT3LG ADAMTSL5

Column: pone.0138726.s006.xlsx-Immune_molecular_modules-NCAM1_mod
Genes (96): GZMB ELOVL6 TIE1 AXIN1 LLGL2 AUTS2 TOGARAM2 GK5 LRRC43 MLC1 VANGL1 CAPN15 IL2RB ARVCF CDHR1 POFUT4 NCALD PRF1 KLRD1 AJM1 SLFN13 DLG5 SSX2IP MATK ADGRG5 CHST12 YPEL1 ST8SIA6 ERBB2 KLRF1 NMUR1 BNC2 RHOBTB3 SH2D2A SGSM1 COLQ ADGRG1 PHLDB2 AKAP5 PPM1L TOX PDGFD PCDH1 ADAMTS10 TSPOAP1 C1orf21 LDB2 MVD YES1 ARK2C DTHD1 LCN12 TBC1D31 TTC38 COLGALT2 B4GALT6 GFOD1 NPC1 SH2D1B GNPTAB PAFAH2 PRSS23 B3GNT7 PYHIN1 ABCB1 OSBPL5 NCR1 FAT4 KCTD10 CARMIL3 MIB2 S1PR5 AKR1C3 TRPV3 KLRC1 TBX21 ADAMTS1 SPON2 NCAM1 CD247 C1orf174 ARHGEF12 CRIM1 RTKN TFDP2 NUDT11 CEP78 CHST2 PTGDR ERMP1 GNLY CLIC3 RASSF1 MMP23B RAB27B LIM2

Column: pone.0138726.s006.xlsx-Immune_molecular_modules-NCR1_mod
Genes (96): PCDH1 S1PR5 NUDT11 SLFN13 CD160 CRIM1 ELOVL6 LIM2 MVD CAPN15 RASSF1 LRRC43 BNC2 TOGARAM2 SGSM1 ENPP5 NCALD KLRF1 ARK2C CARMIL3 GZMB CHST12 MYBL1 LLGL2 OSBPL5 KLRC1 GNLY TFDP2 COLQ NMUR1 PRSS23 NCR1 ABHD17A SSX2IP PRF1 GNPTAB MMP23B AXIN1 SH2D2A LCN12 ABCB1 KCTD10 GK5 MLC1 PHLDB2 PAFAH2 LDB2 TIE1 NCAM1 SPON2 AKR1C3 ADGRB2 CD247 ADGRG1 TBX21 B4GALT6 SH2D1B CLIC3 VANGL1 ADGRG5 POFUT4 PPM1L TBC1D31 DLG5 FAT4 ST8SIA6 RHOBTB3 TTC38 ADAMTS1 MATK AKAP5 DTHD1 PYHIN1 MIB2 ERBB2 AJM1 YPEL1 FEZ1 ERMP1 PTGDR AUTS2 PIF1 CEP78 TRPV3 PDGFD ARVCF TSPOAP1 GFOD1 B3GNT7 IL2RB KLRD1 RTKN LGALS9B NPC1 CHST2 C1orf21

Column: pone.0138726.s006.xlsx-Immune_molecular_modules-NCR3_mod
Genes (97): ARPC5L LLGL2 CHST10 RHEBL1 KLHDC4 CEP78 NCALD IL2RB P3H4 C1orf21 RAB29 PLEKHF1 SLC4A4 SPINDOC PTGDR CHST12 CD7 FGFBP2 C12orf75 S1PR5 GNLY MAPRE2 GZMA NMUR1 YPEL1 MATK TFDP2 PDZD4 GZMM SSX2IP CLIC3 NPRL2 ABCB1 C19orf12 NCR3 SH2D2A SPON2 NPC1 MYBL1 PRF1 C1orf174 NFATC2 PYHIN1 TRPV3 CHPF CD160 ARHGEF12 ELOVL6 ZNF184 TTC38 ENPP4 HOPX ENPP5 TOX LCN12 UAP1 TBX21 MVD PRSS23 PTPN4 RASSF1 CTSW NKG7 JAKMIP2 PHLDB2 F2R PPP2R2B ADGRG1 SGSM1 COLQ KLRF1 TSEN54 PAFAH2 TGFBR3 AUTS2 ADGRG5 FEZ1 ZNF530 ERMP1 CRIM1 PDGFD GZMB TBC1D31 CD247 NAALADL1 ABHD15 KLRB1 ZNF853 ZFPM1 CCDC102A ABHD17A SAMD3 GTF3C1 TERF1 FCRL6 RUNX3 KLRD1

Column: pone.0138726.s006.xlsx-Immune_molecular_modules-NT5E_mod
Genes (95): ZNF395 NUP88 C12orf42 MMP11 FCMR BCL11A CR2 LAMA5 AIDA PNOC LARGE2 RABEP1 BLNK SEL1L3 TRAF5 KCNG1 CDCA7L DYNC2I2 CNR2 HLA-DOB CD79A TCF3 ITPR1 ADARB1 OSBPL10 IRS1 SAV1 BEND5 SNX22 DPF3 CD22 FCRL2 CNTNAP2 CFAP418 SPPL2B AFF3 QRSL1 PLPP5 MGAT5 CD19 SIPA1L3 BLK BCL7A DDR1 BACH2 BCAS4 KLHL14 ADD2 BANK1 PNPLA7 SYNPO GNG7 ABCB4 SWAP70 SDK2 PKIG LAMC1 FCER2 HLA-DOA ZNF667 STAP1 IFT57 PAX5 STRBP IFNLR1 ZNF711 P2RX5 MAP3K9 TOP6BL PTPRK BTLA TPD52 CCDC106 CYP2U1 SMC6 E2F5 COBLL1 EIF2AK3 POU2AF1 ZCCHC7 NT5E CNN3 SNX25 CNKSR2 GGA2 EBF1 HIP1R LARGE1 AGPAT5 TSPYL5 RAB30 QSOX2 PAWR NEK8 BEND4

Column: pone.0138726.s006.xlsx-Immune_molecular_modules-PDCD1_mod
Genes (71): LRFN3 MAF LMTK3 PBX4 ENO2 TNFRSF25 UBASH3A NPDC1 GNAO1 LIMA1 SPOCK2 PLCD1 SIRPG DPP4 CXCR3 IL7R BICDL1 MACROH2A2 PDCD1 CD3D GRAP2 LIME1 SV2A IFT38 CD3G PLCG1 GPR171 THEM5 AQP3 CCDC85C CD2 ITM2A DUSP4 LRRC8C GOLGA7B DCP1B SYNM LCK SLC2A4RG GZMK LRIG1 PNMA3 PDGFB ST8SIA1 RRS1 TMEM116 CD6 ACE PHF19 TIGIT GIPC1 GPR55 TPRG1 THEMIS TRIM35 TRAF1 ABCD2 AGFG2 ATP8B2 MSC NCOR2 GLB1L3 CD5 CNPY4 IL32 CD3E PERP IGFBP3 JAKMIP1 TC2N TRIM46

Column: pone.0138726.s006.xlsx-Immune_molecular_modules-PLAUR_mod
Genes (98): FCAR NPC2 CATIP HIF1A TPM4 RAB20 DDIT3 CCDC9 MNT CDV3 MARCKS PLK3 CTSS SPATA2L ATP6V0C PPP2CA TNFRSF1B FOSL1 PLAUR VAMP3 COXFA4L3 ASAH1 FAM110B TRIB1 ETF1 RELT ERP44 LAMB3 STX11 PNPLA8 CBX6 RRP12 CIMAP1B ANXA5 MAP1LC3B PLEK CHP1 DUSP6 CWC25 ARF4 RILPL2 ETS2 C4orf33 NLRP3 SLC15A3 CARD19 FTH1 PLEKHB2 MAPRE1 B3GNT5 RAB1A PTPRE LAPTM4A RELB COTL1 CCNK PTP4A2 C17orf107 CXCL16 CHMP4B TP53INP2 ICAM1 PIM3 PPIF CCL3L1 SCO2 HSBP1 GNG5 PFKFB3 EIF4H CHKA MCOLN1 AZIN1 IVNS1ABP TICAM1 DENND1A CD14 BNIP2 AKIRIN2 RIPK2 TPM3 PRELID1 STK17B SRA1 STX12 RHEB RIN2 GABARAPL1 CSRNP1 LACTB CCR1 GADD45B CCRL2 SRF CHMP2B SGK1 TMEM170B SLC16A6

Column: pone.0138726.s006.xlsx-Immune_molecular_modules-PLXNC1_mod
Genes (98): GIT2 HSDL2 MARK2 SVIL PLXNC1 KIAA0232 SSH2 IL17RA RBM47 PTPRJ CPD CHST15 HIPK3 PREX1 OSBPL11 IFNAR2 STEAP4 PTBP3 TLR6 MTMR3 HAPSTR1 SLC6A6 FNIP1 LBR TLR8 PPP1R3B STAT3 USP32 NRDC KIF13A TMEM43 ZFYVE16 PRKAR1A SLC25A44 C1RL PICALM VPS8 NUMB RCOR1 MEGF9 LRRC4 PHF20L1 NLRP12 ANTXR2 STAG2 VPS4B MSL1 IFNAR1 SORL1 IRAG1 LIN7A WDFY3 ACTN1 LAMP2 TET2 LMTK1 SOS2 ACAP2 NBR1 RASSF3 ATP6V1A PACSIN2 RC3H1 IQGAP1 RASSF2 ALPK1 SNAP23 MAP3K2 DENND3 TECPR2 GMIP PAK2 RP2 STAT5B TNFRSF10C AQP9 MCU IPMK TLR1 ZBTB34 RB1CC1 PTPRC MYO1F PJA2 CREB5 EGLN1 UBXN2B NIBAN1 LPCAT2 SLCO3A1 WWP2 SNX18 AGO4 ITGAX ACTR3 APAF1 CSF2RB RALGAPA2

Column: pone.0138726.s006.xlsx-Immune_molecular_modules-PRNP_mod
Genes (100): CHCHD3 ARL5A SLC66A3 WASL BPNT2 EIF2AK4 PTPN9 CS RPN2 ADO HSP90B1 DDOST SLC3A2 ZNF511 PLBD2 PDIA6 KCTD17 UFM1 PLOD3 PEDS1 VDAC1 LRRC59 SOCS6 WBP11 DELE1 GNL2 DNAAF9 TBC1D9B IL10RA NUS1 MYO1G EEIG2 ATP2A2 SYNCRIP RCN1 DNM1L TTL CYC1 SEC31A EXT2 GALNT6 PTBP1 CHN2 STRAP MAPK6 BCL7B MTDH ARHGAP21 PDIA3 TRAM1 LYRM2 CAPN2 COMMD10 KLF11 SLC25A33 ATRN CDCA4 TXNDC11 PSMB2 SRP72 PI4K2A HEXA EIF4A1 PRXL2C XXYLT1 ABCB10 BORCS7 SMIM13 ABHD12 ULK2 MOB1B GLUD1 ARMC5 EMC1 RDX NMD3 NRAS SELENOS PLCB1 PABPC4 ANO6 XPNPEP1 PLXND1 PRNP CEP85 VDAC2 DYM SUMO3 SLC25A3 CALU HIVEP3 THAP2 E2F6 KPNA3 CCNJ ATP1B3 CTSO SCP2 FADS1 UBE3C

Column: pone.0138726.s006.xlsx-Immune_molecular_modules-PTGDR2_mod
Genes (100): NPRL3 MFAP3L UBXN6 CISH PTGDR2 AKAP19 XK PGRMC1 ACRBP MFSD2B MAP3K7CL MLYCD MPIG6B ABLIM3 FAM50B TREML1 GIMAP1 BEND2 GYPC GNAZ IGIP HBQ1 SH3BGRL2 VWCE TSPAN5 FAXDC2 CAVIN2 GMPR SPARC DMTN PEAR1 GNG11 PRKAR2B NRGN GFI1B SNRNP40 MYL4 ITGB5 CTTN CTDSPL FBXO7 MON1A PCSK6 CLC HEMGN MEIS1 PBX1 PPBP MYLK ELOVL7 SIGLEC8 LTBP1 APEX2 MRPL17 TP53RK CCDC127 SLC25A39 KEAP1 CA2 FARSA TTC7B H3C10 TAL1 UBB GUCY1B1 HAGH ALOX15 ITGB3 PDZK1IP1 DYNLL1 MIMS2 TSPAN9 PF4 UBL4A NT5M SMIM5 SMIM24 TSLIG3B ZSWIM3 UBA52 OSBP2 RUNDC3A GP9 TXNDC15 AHSA1 OLFM2 PRSS33 METTL13 TMEM102 STIP1 GIMAP7 PTCRA ENKUR TNFSF4 CXCL5 TMEM40 CMTM5 TUBB1 GATA1 LFNG

Column: pone.0138726.s006.xlsx-Immune_molecular_modules-PTGFRN_mod
Genes (99): KCNK6 NHSL3 TMEM150B SLITRK4 FAM20C HK1 ADAP2 CLEC10A MAP2K1 NCEH1 HFE TPP1 RAB34 SGMS2 PLBD2 MMP14 LDLRAD3 NIBAN2 GLCE GFRA2 KCTD12 LRP1 TGFBI EPB41L3 VCAN SLC27A1 SNX21 SUMF1 FSTL3 SLC39A11 FBN2 RAB13 COMMD9 CREG1 RIN1 PLD3 SLC44A1 HSD17B4 ZNF503 SLC43A3 TMEM144 MARVELD1 CD33 MITF EFTUD2 VIM DPYSL2 SGK3 DUSP3 PKM CD101 PELI3 FUCA2 CPNE8 CD68 FBP1 STAB1 CTSB ZNF385A CD300C CYBB DLG4 MYO7A MGST1 SIAE INSR MAP3K6 ANXA2 PLCB3 P2RX4 SERPINB8 IQSEC2 CRTAP VTI1B NAGA ASGR2 CCDC88A MRAS CPVL FZD1 SELENON TRPV4 HNMT PTGFRN HADHA KDELR1 GLMP COL8A2 CYFIP1 ENG IDH1 SRD5A1 NLN ALDH2 PNKD GASK1B CD36 PLIN2 COMT

Column: pone.0138726.s006.xlsx-Immune_molecular_modules-PTPRC_mod
Genes (99): SLK MTMR3 PAK2 TET2 MSL1 PPP4R1 ACTN1 SEC14L1 KIAA0232 E2F3 ATF6 KIAA0825 HAPSTR1 ZFYVE16 USP9X IQGAP1 WDR26 CD46 ACAP2 UBXN2B PHF20L1 HSDL2 SHOC2 DOCK5 TNFRSF10C SSH2 CPD PJA2 RNF149 ACTR3 LPCAT2 TRAPPC8 SP3 FCHO2 TLR1 DENND5A VPS4B RP2 SLC6A6 CFLAR ERBIN HIPK3 NR3C1 STAT3 TXNRD1 PRKAR1A DENND3 RB1CC1 PTPRC NIBAN1 SORL1 AQP9 FNDC3B APC MAP3K2 GSK3B FNIP1 STAG2 RASSF3 LRRFIP1 CSF2RB RC3H1 PREX1 BLTP3B MAP2K4 NEK7 LIN7A ARHGAP26 CTBS IFNAR2 AGO4 PTBP3 SERINC1 ST8SIA4 IPMK GMIP GIT2 VPS8 TMEM43 PLXNC1 TECPR2 SVIL LAMP2 STXBP3 DOCK11 NRDC FAM53C NBR1 SPAG9 NCOA1 WIPF2 USP32 SOS2 SUSD6 GLT1D1 PICALM EGLN1 NUMB IL1RAP

Column: pone.0138726.s006.xlsx-Immune_molecular_modules-PTPRJ_mod
Genes (99): IFNAR1 XPO6 NUMB ITGAX SBNO2 MAPK1 FCGR2A SLC25A44 IRAG1 FNIP1 ATP6V1A SORL1 PHF21A LPCAT2 GCA C1RL IFNAR2 SERINC3 CANT1 ARHGAP30 LRP10 SLC12A9 NRDC CPQ DGAT2 ACTR3 GLT1D1 LRRC25 RASGRP4 LILRB3 TECPR2 ECE1 IQGAP1 ATF6 MBOAT2 CPD PPP3R1 MOB3A LASP1 PTPRJ HCK APBB1IP LCP1 PACSIN2 HSDL2 HCLS1 MYO1F TMEM43 CREB5 LBR PLXNC1 MARK2 RPS6KA1 USP32 RAB7A CSF3R ACOX1 TBL1X VAV1 SIRPA STAT5B VASP PPP1R3B TXNRD1 UBXN2B NIBAN1 RTN3 IL17RA ALPK1 UBAP1 MBOAT7 CCPG1 SLC19A1 PPP1R18 PHC2 LMTK1 RASSF2 TGFA CAP1 SH3GLB1 PTAFR AQP9 TNFRSF1A RNF149 HAPSTR1 BASP1 CHST15 UBE2R2 DOK3 MTMR3 WWP2 RBM47 SLCO3A1 AREL1 PRKAR1A TLR8 GMIP PXN THOC5

Column: pone.0138726.s006.xlsx-Immune_molecular_modules-PVR_mod
Genes (100): CCDC149 SUMF1 DUSP3 DAPK1 SLC31A1 INPPL1 ZFHX3 MITF CD68 CARD9 PSAP MAN2B1 AP1S2 PPM1H CD36 ZCCHC24 RTN1 OAF KCTD12 MARVELD1 MPEG1 HAAO S100Z ZNF503 INSR GLB1 CTIF CPNE8 SLC2A9 KCNK6 ADAM15 SPIDR SNX30 FUT4 CANX UBXN11 MS4A6A IQSEC2 ZFAND5 RNF217 DLG4 TPP1 PLXNB2 MFSD1 ERMAP VIM ITFG1 APLP2 TGFBI MGST1 ALDH2 CPM PNKD PLCD3 RASSF4 NAGA ZNF697 CMTM4 ATP6AP2 SLC7A7 SLC44A1 LRP3 SLC37A2 ARHGEF10L CPVL IL17RC ZNF385A HEXB NHSL3 CREG1 FBN2 MRAS CSF1R SGMS2 CCDC88A LRP1 SGK3 TUBGCP2 ASRGL1 PLCB3 PVR TNFSF13 FCN1 NKIRAS2 VENTX ZC3H12C CRTAP SNX21 CNTLN TM9SF4 TMTC2 CYFIP1 CD33 LOXL3 ZDHHC7 LDLRAD3 VCAN PHAF1 ANKRD50 RUSC2

Column: pone.0138726.s006.xlsx-Immune_molecular_modules-PVRL1_mod
Genes (99): TNRC18 TM9SF2 ARID3A IQCE FURIN ATP6AP1 CHPF2 SFXN5 ANPEP GRK2 MAPK1 ARPC2 PLCB2 DNM2 TBXAS1 SERINC3 G6PD SIRPB2 CERS2 NACC1 FAM219A SLC16A5 NBEAL2 SH3KBP1 RXRA TOP3A LASP1 UGGT1 CTBP2 MSN LPGAT1 RIN3 HMGCR ITGA5 SIRPA RAB1B CAMTA2 RABIF FLII TMBIM6 WBP1L MICAL2 SLC9D1 TANGO2 NLRP12 ZNF710 PPM1F ACTR2 GNAI2 PCYT1A ARHGAP1 IMPDH1 GBE1 MAP3K3 GDE1 AGTPBP1 ZFAND3 UBTD1 ARHGEF40 ZDHHC3 ZNF467 TMEM127 FGR ZMPSTE24 ITGB2 HS1BP3 STRN4 TBC1D10B ARF3 ABR EIF4EBP2 WIPI1 TKT ARF1 DNAJB12 FAM131A GSK3A ACTN4 RFLNB WDR1 MYO9B RAVER1 EXTL3 RAB35 PADI4 CTDSP1 SEL1L TBL1X PRKACA IMPA2 NLRX1 ULK1 TYK2 LAMP1 CPD CLPTM1 NECTIN1 TM6SF1 RAB27A

Column: pone.0138726.s006.xlsx-Immune_molecular_modules-PVRL2_mod
Genes (98): PLAGL1 FLII PPP1R12C TCIRG1 NPTN DENND10 SLC22A15 HM13 BCKDK FGR TBXAS1 GPX3 CHST13 UBTD1 SLC43A2 ARHGEF40 SCYL1 TIMP2 STK3 ARF3 SPTLC1 MLX KIAA2013 F12 ARF1 ARPC1A TM9SF2 MICAL2 STRN4 CTSC PSEN1 ZMPSTE24 TMBIM4 MAPKAPK3 TRAPPC12 FAM131A CERS2 ANKDD1A TMBIM6 PRKACA SLC15A3 MFN2 MYBPH MVP FCGRT PPP1CB ARF5 BRAT1 EXOC3 ATP6V0D1 SLC8A1 IMPDH1 CHI3L1 TNFAIP2 BTNL3 DNAJB12 SPG21 CLN6 AATF CEBPD ZMYND15 CTNNA1 OS9 EDEM2 RCN3 OGFR RNASET2 VPS37C CHPF2 THBD IMPA2 TKT PCTP RENBP CDC42EP4 G6PD TLR2 IER5L MTMR14 RXRA SKAP2 RNPEP ADAMTSL4 AIF1 NECTIN2 CDC50A LRRC25 JDP2 RAC1 CALML4 TMEM164 NUDT16 IQCE GRK2 MLKL PRELID1 EHBP1L1 ATP6AP1

Column: pone.0138726.s006.xlsx-Immune_molecular_modules-RHD_mod
Genes (91): C5AR2 UNC13D AVIL YPEL3 ARAP3 AOC2 ARHGAP9 NPEPPS NPL KY TMEM91 TSPAN16 OTX1 MAEA TRAPPC14 DPEP2 CNOT3 RAB36 SAP30L GDPD3 TSEN34 ENKD1 RPGR QTGAL ZFYVE27 PISD STX3 PDLIM7 MPPE1 EGLN2 FGD3 PRR14 UPF1 XPC ZNF746 SYT2 ARHGAP25 VRK3 ACOX1 DAPK2 YIPF3 DHX34 ATG16L2 RGS14 ABHD4 LXN ALOX5AP SLC45A4 MTFMT BANP ANXA9 DPEP3 MINDY1 TMEM234 MED25 GLI1 DRC12 PANX2 INKA2 CSAD FUZ PINK1 SMPDL3B SCAP ST6GALNAC2 FBXL13 RGL2 SLC19A1 CEP19 MAPK3 CEACAM3 CRACDL PHOSPHO1 AOC3 ABTB1 CDA NSFL1C HAL CALCOCO1 VMP1 RHD MPZL3 CFAP92 ABHD5 LSMEM1 SLC22A1 CCDC17 ARAP1 CAMK2G TACC3 CLEC4E

Column: pone.0138726.s006.xlsx-Immune_molecular_modules-S1PR1_mod
Genes (97): CCDC66 MORC4 AGFG2 CDC25B TTC39C TLE2 TCF7 RRP1B CCDC85C CNST FLT3LG CD5 DIMT1 NMT2 CD28 TRAF1 CD3E WDR89 CD6 PATJ RTL10 UBASH3A USP20 ITK PCNX2 CDC50B EEIG1 RLIG1 IFT38 NAE1 MTRFR BICDL1 BCL11B INPP4B TMEM116 THEM4 ATP8B2 ITM2A RBL1 KIF2A LRATD2 MTA3 YEATS4 PLCG1 SLC25A23 MAD2L1 ANKH HAPLN3 TCAF2 ABCD2 CASK NR3C2 CD96 WWP1 ABI2 DOCK9 ANO9 SFXN1 TESPA1 PIK3IP1 S1PR1 NAP1L3 SUPT3H TMEM25 POLR1E RASGRP1 RASGRF2 SLAIN1 ETS1 ENO2 HID1 TC2N AMIGO1 APBB1 SNPH HABP4 IL7R GALNT12 SMG6 SPOCK2 ZNF14 GCNT4 CAMK4 PLEKHB1 MTFP1 C3orf18 TNFRSF25 SVIP PRKCQ NAP1L4 TMEM245 LRIG1 LCK CDR2 MLLT3 NIPAL3 ABLIM1

Column: pone.0138726.s006.xlsx-Immune_molecular_modules-SDC2_mod
Genes (99): AOC2 MED25 IL13RA1 ASF1B PANX2 LILRA2 PILRA DPEP3 CHMP1B ABHD4 PAIP2 NCOA4 PSME3 RPGRIP1 VMP1 WIPI2 USP4 HEY1 H1-2 SRXN1 ARPC2 PIGX HNRNPC RPGR OTX1 ZFAND3 FAM174A ATP6V0B AOC3 MLF2 LXN PPP4R1 CRACDL RGL2 TMCC1 MAPRE3 HAL MAP7 PPM1F ATP6V1B2 GPX3 MPPE1 PITPNA DAZAP2 CHST11 EPS15L1 HMGCR CPPED1 DNAJB5 MAP7D1 TAF12 RNF130 ULK1 RELL1 RAPGEF2 AMPD2 ENTPD2 NINJ1 OAZ2 SUPT4H1 DRC12 CD58 NECAB2 SDC2 THBD DPEP2 PHOSPHO1 SCYL1 GPR162 CLEC9A PTAFR RNASET2 RAB5C XKR8 NSFL1C INKA2 TPD52L2 OGFRL1 C18orf32 STARD10 EEPD1 VPS37C TREM1 UNC119 TRPC4AP DYNC1LI1 WLS CACNB4 RAP1A TXNDC12 GHRL TNFRSF12A MAP1LC3A RAB2A SMPDL3B PCBP1 INPP5A MICAL2 ABHD5

Column: pone.0138726.s006.xlsx-Immune_molecular_modules-SELL_mod
Genes (98): FFAR2 PPP2R2A NMI FAS STAT3 TRIM25 UBE2D3 KPNB1 SLC9A8 ST3GAL2 NBN GBP2 RBCK1 PTEN SDCBP OTUD5 GK PANK2 BAZ1A DAPP1 CUL4B RNF149 COP1 MEFV ITPK1 FAM8A1 RAB5A TLR4 RALB FMR1 ELOVL5 IRF2 RTF2 TOP1 DENND5A ARHGAP26 CADM4 NT5C2 SIGLEC5 TFE3 TLR1 ST8SIA4 EVI2B SEC24D MXD1 APOL2 ITM2B DEGS1 LYN SP110 TAP1 ASPRV1 ZNF200 NRDC LYRM1 LRFN1 DOCK8 NADK RIPK1 NFIL3 TLE4 HLA-E TRIM21 TOX4 SNX6 CLEC2B NAMPT RAB8B SELL SMCHD1 FBXL5 FAM120AOS TSC22D4 WIPF1 MX2 ERGIC2 CIRSR H2AC6 FAM53C MAP3K5 ABI1 MNDA CASP4 RARA RBM23 CAPZA1 PKN2 ADAR FCGR3B ZNFX1 N4BP1 WBP2 CFAP58 TRAFD1 NCF1 RNF13 SHISA5 FCGR2A

Column: pone.0138726.s006.xlsx-Immune_molecular_modules-SELP_mod
Genes (95): PELO RNF20 CEACAM3 TRMT1L C6orf47 MOB3C H2BC11 ABLIM3 MAX FADD ZNF200 ACOT13 MED18 TSPAN9 DAXX TTC1 KRCC1 UBOX5 AGPAT1 STAT5A ZKSCAN4 GP9 HSPA1L GSDMD RILP MKRN1 GPBP1 CTTN ARMC7 SUGP1 PF4 TXNIP PRUNE1 GNG11 SAFB C11orf68 GGPS1 DCAF12 SELP CDC42EP2 MANBAL TMEM115 ARCN1 RNF34 PF4V1 ING4 TREML1 LGALSL LYSMD1 SPOP BMP6 APOL2 NSL1 H2AC6 SOWAHD CMTM5 CCM2 GTF2E1 FKBP8 TMEM60 TXNL4B CCDC28A MPIG6B YIPF4 MAT2B MTG2 GIMAP4 RNF185 TRIM21 TMEM140 TRIM69 RUFY1 ALOX12 CCDC97 MFAP1 ADPRS PSMB8 DGCR2 VCF1 SLC25A37 CYREN MFAP3L SNX20 C14orf119 MTURN BORCS6 ADIPOR1 ERGIC2 SCN1B C14orf93 CTDSPL CPT2 PHF23 TIPE2 SMARCD2

Column: pone.0138726.s006.xlsx-Immune_molecular_modules-SELPLG_mod
Genes (99): TMEM91 SNX11 PRR14 FLOT2 AGPAT1 TNFRSF1A CORO1A HCLS1 ZNF213 NUP214 GPR108 ANXA11 DOK1 CNN2 TMEM120A RPS6KA1 CSF3R PPP4C CYBC1 MBOAT7 B3GNT8 FUT7 S1PR4 APBB1IP TBC1D10B IL10RB HCK SSH3 PFKFB4 CCDC17 ZYX YIPF1 FLOT1 EGLN2 GMFG LRRC25 JAML SLC12A9 SLC19A1 PDLIM7 RNF167 ITGAX ACAA1 NSFL1C G6PD UNC13D ARHGDIB FRAT2 ARHGAP30 ALOX5AP CDIPT UBA1 HSPA1A WAS NCF4 SELPLG CKLF MYO1F IP6K1 DAPK3 ARPC5 NLRX1 EHD1 SLCO3A1 DGCR2 ZER1 KIAA2013 ABTB1 MSRB1 CAPZB SH3BP5L RAB3D MPZ TNIP1 MAPK3 THOC5 NFAM1 IMPDH1 RAC2 TACC3 PSTPIP1 RHOG SLC9A1 TALDO1 KCTD21 TANGO2 PEAK3 MAP1S SLC16A3 RAB1B PHC2 SHKBP1 NINJ2 PINK1 NFE2 RGS14 CAP1 RER1 NATD1

Column: pone.0138726.s006.xlsx-Immune_molecular_modules-SIGLEC1_mod
Genes (98): SDC3 STAC3 CD300E NEURL1 C2 FPR3 RTCB BLVRA MSR1 FXYD6 CLEC4F LILRB4 EPHB2 CTSL ATF3 KLHDC7B CYBB ADPRH GPD2 ADAP2 PLAGL2 LGALS3BP PLXNB2 PTX3 FCN1 H1-0 CD86 PSME2 PIWIL4 TCN2 IL15 ANXA5 SCO2 TICAM1 CIMAP1B CYP4F22 TTYH3 P2RY2 NID1 RUFY4 NPC2 SRC NRROS TYMP NR4A1 NLRP3 IFI30 FMNL2 MS4A7 CXCL10 CDKN1A STARD8 S1PR3 TENT5A NRARP MFSD2A ADA2 MYOF WARS1 IL15RA CDKN1C GPBAR1 LGALS9 KCNMB1 SAMD4A NEXN TPMT FGD6 SASH1 GCH1 CSF1R SCARB2 NHSL1 AGPAT3 PSMA6 ATF5 BATF3 FUT4 MTMR11 PSAP RIN2 RGL1 CES1 PSMA4 CD68 RBBP8 TGM2 RRAS CCRL2 VAMP5 RIN1 RAB39A EPB41L3 SIGLEC1 SPHK1 TCF7L2 MTHFD2 PRLR

Column: pone.0138726.s006.xlsx-Immune_molecular_modules-SIGLEC5_mod
Genes (100): DNTTIP1 SDCBP PAK1 TMEM154 SELL CSF2RB TSC22D4 NAMPT FBXL5 RRAGD LITAF CXCR1 TNFRSF1A VASP PTEN CTBS ITPK1 KCNJ15 PPP1R18 CYTH4 FCGR3B IGSF6 ST8SIA4 TFE3 MXD1 RTF2 EGLN1 FMNL1 ARHGAP27 MEFV RALB MNDA CXCR2 GMPR2 RASGRP4 N4BP1 ECE1 RNF19B CHMP3 EVI2B PICALM WBP2 COP1 ITM2B NT5C2 RNF149 HLA-E PDLIM2 XPO6 HTATIP2 STX3 HSD17B11 LYRM1 HSPA6 CEACAM3 TRIM25 ARHGAP26 VAV1 ARHGAP30 LYN LAMP2 CYRIB NADK AQP9 F11R WIPF1 RBM23 GK ST3GAL2 CASP4 TLE4 DENND3 NRBF2 SIGLEC5 TLR1 DENND5A NUMB CANT1 TOX4 RASSF3 LRFN1 NRDC RARA FCGR2A ALPK1 IRF2 GLT1D1 RNF13 ADAM8 RGS19 CSF3R MXD3 H2AC6 NCF2 STAT3 FAS ACTN1 MBOAT7 APOBR LRP10

Column: pone.0138726.s006.xlsx-Immune_molecular_modules-SIGLEC6_mod
Genes (87): WNT16 MS4A1 BEND4 BACE2 ZDHHC21 COBLL1 FBXO10 CELSR1 TNFRSF13C COL4A4 TEX9 TAS1R3 TOP6BL ACSF2 SWAP70 SEL1L3 COL4A3 GPT2 BHLHE41 IFNLR1 GATM TNFRSF13B ZNF711 FARP2 ADAM28 EHD3 PAWR PARM1 DPF3 CNR2 PLEKHG7 SPIB KCNIP2 RASGRP3 ZBTB32 NIPSNAP3B ABCB4 CD80 DNAH8 SYNPO LIMD1 LAMA5 NEK8 ADD2 HLA-DOA L1CAM TCF3 JADE3 EML6 ZDHHC23 EBF1 TSPYL5 TCF4 OSBPL10 SETBP1 BLNK ZNF860 DDR1 CCND1 SNX22 STRBP GNG7 FCRL2 CPNE5 KLF8 COCH USP6NL BANK1 CD19 SIGLEC6 TXNDC5 CCDC50 DENND5B TEAD2 CD22 CIITA RHOBTB2 BLK RALGPS2 SYBU SMC6 CHAD GGA2 GEN1 BCL11A IL7 POU2AF1

Column: pone.0138726.s006.xlsx-Immune_molecular_modules-SIGLEC7_mod
Genes (100): ELOVL1 ALDOA RENBP PPM1M XRCC4 LAMTOR1 SIGLEC9 SUOX ACTB RPN1 PHKG2 ITGB2 RHOA RTN4 CD300LF CLTB ATP6V0D1 ANO10 SFXN5 ARPC1B ARHGAP1 TMEM11 HYAL2 AGTRAP CTSC MSRA BSG ARF5 ZDHHC3 PGK1 GBA1 FES EDEM2 LRPAP1 TMEM165 OSCAR PYCARD TBXAS1 FCER1G PLOD1 WIPI1 TMBIM1 HM13 AGPAT2 RAC1 AIF1 FERMT3 RAB32 MYL6 TADA3 STXBP2 PGM1 LMAN2 IMPA2 CAPZB ATP6AP1 PGD PGAM1 GALK1 ZBTB47 CD63 GLIPR2 BCKDK LAMP1 SH3BGRL3 TMEM70 SLC38A10 CTSD LTB4R ITGAM CAPN1 FGR CFL1 CYBA G6PD C19orf38 PFN1 PRAM1 CTDSP1 DRAM1 TWF2 ARL8A SLC25A11 RIN3 RAB1B FHOD1 SIGLEC7 TOLLIP QSOX1 ACAA1 PRDX5 GSK3A GSR COPE FKBP1A ARPC4 DNAJC5 ARRDC1 PCTP ACTR1A

Column: pone.0138726.s006.xlsx-Immune_molecular_modules-SIGLEC9_mod
Genes (100): EHD1 UBA1 BCL6 SPTLC1 PSEN1 IL10RB DOK3 CLEC4D MKNK1 PYGL DYSF PPM1M TLR2 ANKS1A PNPLA1 CSF2RA SHKBP1 PEAK3 EDEM2 XRCC4 RAB27A KLHL2 STXBP2 CRISPLD2 SLC36A1 IMPDH1 ACAA1 SLC9A1 PGS1 NFAM1 PLIN5 ATP6V1C1 RTN4 FAR1 SLC11A1 SERPINA1 TIMP2 ZYX PGD LILRA6 PGM2 MAP1S TMEM165 PLB1 DRAM1 IL17RA ANPEP CAB39 SLC9D1 TLN1 TLR8 SLC12A9 GBE1 IMPA2 GGT1 XRN2 ALOX5 ZDHHC3 CAMKK2 PHKA2 MAPK14 P4HA2 ANO10 PRKCD SIRPA PCYT1A CEACAM4 SEMA4A NFE2 PLIN3 TBXAS1 SLC16A3 G6PD SIGLEC9 NLRP12 HYAL2 TMEM33 ARPC5 ARL11 PTTG1IP FGR FES GBA1 KIF1B FLII KCTD21 MLLT1 CARD6 DNAJC5 SELPLG CAPZB ACTB FLOT2 MPP1 CLTC YIPF1 OPRL1 POR UBTD1 RNF146

Column: pone.0138726.s006.xlsx-Immune_molecular_modules-SIRPA_mod
Genes (100): TMEM33 TMEM127 ATP6V1A FAR1 NLRP12 MBOAT2 RBPJ CPD SLC9A1 RASSF2 TXNRD1 AGTPBP1 SLC12A9 KIF13A UBTD1 CAPZA2 C1RL SPI1 MAPK3 UBAP1 SERPINA1 LIN7A TSHZ3 SH3KBP1 LILRB3 ARHGEF40 CSF2RA LRRC25 SLC9D1 GRB2 RBM47 PTAFR RCOR1 VAPA USB1 RAB31 MTMR3 KLHL2 PYGL GDE1 ZNF467 ARID3A TLR2 GNAI2 GBE1 RTN3 BCL6 XRN2 MKNK1 CAP1 NUMB PRKAR1A TIMP2 ITGAX ACTR2 RAB7A MPP1 CHST15 GLT1D1 SLC11A1 IL17RA ACTR3 PRKCD NFAM1 PLIN3 SIRPA ZBTB7B PLXNC1 PPP3R1 PTTG1IP RASGRP4 MCU ZYX LCP1 GALNS LPCAT2 SEMA4A UBE2R2 ZMPSTE24 VSIR PTPRJ TLR8 PFKFB4 NPL ALOX5 CMTM6 TMBIM6 RAB27A DOK3 ANPEP IMPDH1 SLC16A5 SLCO3A1 HRH2 IQGAP1 GNAQ HCK AGO4 HCLS1 ATF6

Column: pone.0138726.s006.xlsx-Immune_molecular_modules-SIRPB1_mod
Genes (99): RAB5C NFYC HSD17B11 MBOAT7 DAZAP2 RAB7A NUMB CPQ PCBP1 HCK LSP1 COP1 RAB2A PDK3 DOK3 CHST15 CPPED1 SIRPB1 LCP1 BEST1 CAP1 MLF2 GNAI2 ATOSB TFE3 PILRA NPL PRKAR1A RRAGD IGSF6 RCOR1 CHMP2A SDCBP CRK PTAFR SLCO3A1 RARA FCGR2A OAZ2 DNTTIP1 GMPR2 FMNL1 JAML CAPZA2 CMTM6 NRDC SPI1 MYO1F CHMP3 ABHD5 VASP WAS LILRA2 NCF2 RAP1A MCU C5AR1 RALB FBXL5 MAPK3 EVI2B ZFAND3 TALDO1 IFNGR2 CYB5R4 ARHGAP27 ARRB2 CTBS OSTF1 ARPC2 PDLIM7 PICALM STK38L RBM47 GLT1D1 VAV1 UBE2R2 NCF4 LYN ANP32A UBE2D1 RTN3 TAF12 RAB11A NDEL1 HNRNPH2 RNF149 YIPF3 CYRIB RGS19 LAMP2 RASSF2 LRRC25 RASGRP4 VSIR ANKRD13D PPP1R18 HCLS1 PIP4P2

Column: pone.0138726.s006.xlsx-Immune_molecular_modules-SIRPG_mod
Genes (79): DGKA BEX3 TNFRSF25 PLEKHB1 TESPA1 HID1 CD6 LDLRAP1 FAM171A1 STMN3 TRABD2A NOSIP SIRPG ENO2 DPP4 TJP3 MACROH2A2 PBX4 CD2 CD3D AMIGO1 BCL11B PRKAR1B TMEM204 VSIG1 MAL IL7R CD3G AGFG2 TCEA3 LCK CAMK4 ATP6V0E2 HKDC1 APBB1 TLE2 PPP1R3F EPHX2 RNF157 CD5 CD3E CASP6 THEM4 RHPN1 HAPLN3 BNIP3 LEF1 LRFN3 AQP3 MAN1C1 SLC22A17 CDR2 C12orf57 UBASH3A ITM2A IL32 CFAP36 FLT3LG CD27 IFT38 GOLGA7B SNPH ACSL6 LMTK3 GPR171 NCOR2 FBXL16 EEIG1 ATG9B MORC2 FAM241B HABP4 CCDC85C PLPP6 TCF7 PCED1B HSD17B8 LDHB RRS1

Column: pone.0138726.s006.xlsx-Immune_molecular_modules-SLAMF1_mod
Genes (99): SGPP2 SVIP OCIAD2 CEP68 MFHAS1 ANO9 CASK MPI CHMP7 VSIG1 SLC29A2 ZNF101 LRATD2 ST8SIA1 MDFIC HABP4 OXCT1 ZC3H12D SH2D3A CD28 ZFP62 CD5 PPP1R3F ENO2 CLYBL GPX7 ZNF862 FAAH2 POU6F1 AKAP1 PATJ ANK3 PEBP1 EEIG1 CNST PKIA TTC12 SRSF8 USP13 TTC27 CCDC66 DCP1B ABLIM1 GCSAM TMEM63A KLHL36 ADPRM WDR6 GGT7 BCL2 SFMBT1 ZC4H2 NBPF15 LRIG1 INPP4B THEM4 ZNF382 ARHGAP5 DGKA MTRFR DIP2C TNFAIP8 RGMB SLAMF1 NIPAL3 STMN3 TRIM46 TTC39C SLC37A4 CARMIL2 AXIN2 ATP8B2 AQP3 TMEM25 PPP1R3E PCNX2 PLXNA1 INF2 ZNF33B KIF5C SHISAL2A ING5 ITGA3 CNOT12 KCNA3 SFXN2 HAPLN3 RNF214 AGMAT MORC4 PDE4DIP PGM2L1 ACBD4 HOOK1 TJP3 ACACB DIMT1 SLAIN1 TSPAN18

Column: pone.0138726.s006.xlsx-Immune_molecular_modules-SLAMF6_mod
Genes (97): ZNF544 FBXO4 ZNF253 CASD1 MSH2 ZNF786 ZNF197 ACYP1 ZNF48 CEP250 ZNF420 OSGEPL1 INTS2 ZNF569 RAD18 RBL1 GOPC BAZ1B SLC25A38 SLAMF6 INTS13 RFXAP AIFM2 DDHD2 KLC2 TARS3 MSANTD2 POMGNT1 APOBEC3D MARS2 ZNF567 AGL DMWD BRD3OS TCAF1 MAP4K1 DCAF17 KRABD5 TEX10 SLC25A42 IL21R ZNF91 TTI1 TRMT13 ZNF623 GSPT2 ZNF181 RCN2 AIRIM LBH SACK1G SLC25A4 ZNF345 SLC9B2 SEMA4F CARD11 MAGEE1 FANCG CCDC120 ACSS1 ZNF525 DNAJC9 FBXO44 ZNF607 ALDH18A1 ENDOD1 PHF6 HLTF SP4 ZNF624 TMEM64 ITPR3 ZNF566 NVL DVL2 JADE2 PPP3CC ZNF568 IKZF3 ZNF248 ETAA1 ZNF260 ZNF527 LRBA MAGED1 OXCT1 NIPA1 ZCCHC18 DMPK SIDT1 TRIM59 RFC4 PEX3 TCF19 GDF11 NEIL2 IARS1

Column: pone.0138726.s006.xlsx-Immune_molecular_modules-SLAMF7_mod
Genes (98): MMP23B ENPP4 PYHIN1 JAKMIP2 PTGDR ARPC5L DTHD1 B4GALT6 LLGL2 HOPX ELOVL6 SAMD3 TBX21 POFUT4 NCR1 MATK UAP1 ADGRG1 FCRL6 CD244 SSX2IP ABCB1 OSBPL5 RASSF1 IL2RB CMKLR1 NPC1 TTC38 PPP2R2B ERBB2 CLIC3 RAB27B ABHD17A C1orf21 CTSW F2R FGFBP2 RMDN3 CHST12 SYT11 NCAM1 ST8SIA6 SH2D2A TOX TOGARAM2 NMUR1 GNLY ADGRG5 KLRD1 SLAMF7 GZMA MVD NKG7 PRR5L PDGFD TBC1D31 KLRF1 RUNX3 TGFBR3 S1PR5 HEATR9 SOX13 HENMT1 PAFAH2 VANGL1 GNPTAB ITGAL RAB29 AJM1 SYTL2 PDZD4 NCALD LIM2 MAPRE2 GNGT2 SH2D1B MYBL1 FEZ1 GFI1 SLC4A4 C12orf75 SYNE1 MLC1 PRF1 SBK1 RGS9 SPON2 EOMES ENPP5 PLEKHF1 FASLG PRSS23 SGSM1 CD160 CEP78 GZMB GZMM PODN

Column: pone.0138726.s006.xlsx-Immune_molecular_modules-SLAMF8_mod
Genes (100): UQCRC1 EFNB1 ENO1 ACOX3 MLEC GPI E2F2 OLFML2B ACADS PPIB STIP1 P4HB SUCLA2 APEH PNPO ALDH4A1 SLC29A3 YWHAE YWHAG TBL2 STT3A PTPA NT5DC2 NDUFA8 SLC1A5 EMC8 HK1 MARCO TMED9 UTP11 DUSP7 SIRAL1 DYNLL1 ECH1 SAC3D1 SNX17 AAGAB TXN2 GYS1 FBXW5 RPN2 DOK2 MMP14 C1QA IDH1 ACP2 NSDHL PLA2G15 SLAMF8 ICMT PYGB FAH CD151 TMEM102 ETFA PRADC1 PPM1G SLC35F6 SURF4 PREB CRAT ACAA2 ATL3 SLC35C1 STING1 TRPV4 PSMD1 CDK5 JOSD2 FARSA SLC35A4 DNAJC7 GNPDA1 SLC27A4 SEC61A1 ABI3 SUFU PPP2R1A CD99L2 COA3 RNASE2 SNAPIN FZD2 NDUFV3 CCR2 PREP KLHDC3 SLC25A20 EFTUD2 CALHM2 VAMP8 DCLRE1B MON1A CRLS1 KEAP1 CLTA AIFM1 DDB1 EXOC4 NDUFAF3

Column: pone.0138726.s006.xlsx-Immune_molecular_modules-SLC44A1_mod
Genes (100): NHSL3 CPED1 CD1D SLC2A9 ZNF503 ZNF385A MAN2B1 AIFM3 TTYH3 AP1S2 SLC7A7 OAF ASRGL1 CARD9 ADAP2 APP FXYD6 GAS2L1 VIM NAGA UBXN11 PLCB3 ARHGAP31 UGGT2 CYBB SLC44A1 PID1 LRP1 ALDH2 ARSD RPS6KA4 NCEH1 ZFHX3 MS4A6A RAB34 TPP1 SLITRK4 VCAN ZC3H12C FCN1 SERPINB8 CYFIP1 HEXB TGFBI DLG4 MGST1 ZNF697 HNMT NIBAN2 TM9SF4 CRTAP KCTD12 KCTD15 RNF217 SRD5A1 CREG1 RUSC2 MPEG1 PLA2G7 TNFSF13 CNTLN CTIF CSF1R SNX30 CD33 ADAM15 FUCA2 PNKD MRAS DUSP3 CD68 KCNK6 SLC37A2 MTMR11 ANO6 LDLRAD3 CD36 MITF MAP2K1 CPVL CTSB ALDH1A1 SLC43A3 RTN1 MS4A7 CPM PLXNB2 ARHGEF10L CCDC88A CD86 IQSEC2 ANXA2 ERMAP SGK3 CANX CPNE8 CLCN5 DAGLA CCDC149 INSR

Column: pone.0138726.s006.xlsx-Immune_molecular_modules-SLC4A1_mod
Genes (98): EPB42 GYPC MIMS2 GFI1B CTTN KRT1 ESPN HBQ1 ALAS2 ITGB5 GUK1 ENKUR PLEK2 AQP10 TMCC2 HBM PCSK6 SPARC GFUS CAVIN2 C9orf78 GNG11 DMTN FKBP8 ITGB3 TUBB1 BEND2 RUNDC3A MFAP3L MFSD2B TNS1 HEMGN SLC4A1 PF4V1 TPGS2 GATA1 DPM2 PSMF1 GSPT1 ANK1 TESC IGF2BP2 MPIG6B HBG1 AKAP19 VWCE MAP3K7CL XK TMOD1 PDZK1IP1 FBXO7 OSBP2 MYL4 GNAZ ELOVL7 SPOCD1 PEAR1 GPR146 POLL UBXN6 TAL1 CTDSPL ABLIM3 STRADB FECH PRKAR2B OR2W3 GMPR TSPAN5 SLC25A39 SELENBP1 PLVAP TMEM40 MYLK NPRL3 UBB BCL2L1 ASCC2 SH3BGRL2 CA1 DCAF12 SLC6A8 KLF1 SMIM5 BAG1 LTBP1 EIF2AK1 TSPAN9 GLRX5 HAGH IFIT1B SNCA PBX1 SLC38A5 AHSP FAXDC2 SMIM24 TRIM58

Column: pone.0138726.s006.xlsx-Immune_molecular_modules-SLC7A5_mod
Genes (98): PIGA PCNT ATP1A3 NAP1L5 REXO1 MED21 ZSCAN25 MED6 NUAK1 JOSD1 CTPS1 CCNT1 TMEM135 SFMBT2 CEBPZ SRSF2 HYOU1 USP36 PTPRM COPS8 ADCY9 CCDC88C ADNP2 MFSD6 NR4A3 ZNF331 ZNF317 ERRFI1 ATG16L1 AKAP8 MOAP1 LMNA OTULIN RNF168 HSPA9 SMAD7 NOCT MAPK1IP1L PDE4D DBF4 NR4A2 KLHL26 RRN3 MRPL10 DUSP2 RALGDS BHLHE40 CHORDC1 ECD ARL4C ZNF805 BRD1 PGRMC2 CCNH GTF3C1 CENPN NXT1 HSPA5 COL6A2 ERVK3-1 ZBED4 CTU2 AVPI1 OSBPL7 DUSP8 SUPV3L1 NCR3LG1 KANSL2 ZNF324 RBM34 JMY NR1D2 TSPYL2 SRPRA ZNF184 TTC16 ZC3H12A CRY2 SLC7A5 TSPAN32 HSPA13 RTL6 DCTN6 CELSR2 AGAP1 ETV3 PIK3R1 GALNT11 TMEM39A TNFAIP3 RNF125 KPNA2 PER1 TIMM10B PTCH1 BTG3 DIABLO ZPR1
